Paper: PMC11923960
Source: Rummagene, which extracts columns of genes from supplementary tables. Genes are given as human symbols even where the study used another organism, and not in the table's order.

Column: ADVS-12-2411131-s001.pdf-3-MAPK1
Genes (51): CDK5RAP3, CIB1, BTG2, TMED7, ABCB4, MAT1A, CCNE1, TGFBR2, CDKN1A, MAPK8, PSMD9, KLF6, TNF, FOXM1, APC, HDAC1, MDM2, NOTCH1, HIF1A, PDGFRA, STMN1, MTOR, TICAM2, POU5F1, TERT, PIN1, EPCAM, PTEN, SERPINE1, DCTN6, CASP3, DNMT1, EGFR, CDKN2B, CCL4, FASN, IFI27, SUB1, PCNA, ZNRD2, POU5F1B, AHR, EGF, VEGFA, EZH2, S100A9, PTPN11, RIPK1, SQSTM1, NOTCH2, RAF1

Column: ADVS-12-2411131-s001.pdf-4-PNPLA3
Genes (48): CDH1, MYD88, HSF1, HNF1A, H4C12, H4C3, E2F1, CCN1, H4C11, AKAP12, DAPK2, SMAD7, IL1A, SOAT1, AXIN1, MSH2, NRAS, H4C6, MRC1, MGMT, IL1B, GPT, MAT2A, SETD2, STK11, SIRT2, IGF1R, NUCLEOLIN, GJA1, GPX2, HSPA4, LGALS3BP, NUPR1, HMGA2, NXT1, MYBL2, HSPA5, HTATIP2, H4C4, LAMTOR2, XPO1, GTF2H1, AOC1, POLDIP2, GFER, FGF21, AREG, ARR3

Column: ADVS-12-2411131-s001.pdf-5-H4C1
Genes (50): STARD13, GRAP2, LAPTM4B, PML, AIMP2, DCTN4, DLK1, PRDX1, SPHK1, SPP1, H4C9, SF3B6, AURKA, SIRT6, MSL2, ACOX1, H4C8, CASR, H4C2, DCLK1, PTGES, IKBKG, NME2, BMI1, PIM1, H4C5, XPR1, PRKAR1A, TPM3, PPARG, URGCP, TLR4, SPG7, AXIN2, YY1, TNFSF10, STAM, ATG5, H4C15, NOX4, MAP3K7, SKP2, THY1, H4C14, REG3A, RUNX3, SOCS3, NME1-NME2, H4C13, CAD

Column: ADVS-12-2411131-s001.pdf-6-SHBG
Genes (48): PTGR1, CDKN3, DIO3, NAT2, SFRP1, ENG, PEG10, EDN1, PRDX5, AKT2, LILRB1, MAPK14, TRIM13, AICDA, RUVBL2, AKR1B1, NFKB1, CRK, CDKN2C, SULF2, FGFR4, DLL3, KHDRBS1, SULF1, CLU, EGR1, AHSA1, COPS5, NUP62, RPP14, FOS, NLRP3, G6PD, SAT2, MRPL28, CXADR, RING1, DNMT3A, CDK2AP2, ETS2, CDK2, CYP1A2, SLC12A9, FHL2, NDRG1, BHMT, RPIA, SIRT1

Column: ADVS-12-2411131-s001.pdf-7-G6PC
Genes (47): MIB1, SPTBN1, TLR3, TERF2, SPARC, PGRMC1, PTPRD, SPINK1, TRAF6, TSC2, RNF19A, BTG1, APOBEC2, TRAF2, TGFB2, TGFBI, BSG, TLE1, TP73, PTPN13, SEC63, WDR5, HSPH1, TFRC, TJP1, ST13, USP28, TFF1, WIF1, BLCAP, ZNF398, TKT, RIPK3, TFCP2, SUV39H1, TNFRSF1A, IGDCC4, PDAP1, SREBF2, ADRM1, ACOT1, SRF, SEPTIN9, PTPRO, TSG101, TERF1, TPD52

Column: ADVS-12-2411131-s001.pdf-8-NLN
Genes (50): ROS1, CEACAM1, THPO, CPS1, PRDM1, TTPA, RPS3, S100A1, COX8A, SERPINB3, TIMP1, SNAI1, SOD1, TIMP3, BCL3, TSPYL2, RREB1, RNF2, RELB, RPS6KA1, SLC10A1, SMARCA4, OPN1SW, TGM2, RNASE3, S100A8, SFRP2, RPL29, SET, SLC22A3, PLK3, CCR7, RB1, SMARCA1, RPS6KA3, TH, SOD3, MOK, BCL2, WFDC1, BCAT1, RBP1, S100B, CIRBP, CENPK, RPS27, ADH5, SNCG, SFRP5, RP9

Column: ADVS-12-2411131-s001.pdf-10-TRIM24
Genes (52): COL18A1, ZEB2, PPIG, OPN4, CD44, SETD1A, DLGAP5, HDAC4, USP5, CAV1, CHD1L, RTL10, MACROH2A1, TCL1B, CXCR6, TP53I11, IGF2BP2, ATAD5, USP7, APOBEC3B, BCAR1, NHERF2, SCAF11, PIWIL1, SRC, KIF14, GGTLC3, CD81, GAB2, EXO1, CDH13, CUL7, DNM1L, BANF1, TBPL1, MTA1, CLOCK, GGTLC1, MED23, IGF2BP1, FSD1, RBM39, MVP, E2F8, NOLC1, CD24, LIN28A, PTTG1, CENPM, KL, PDPN, CCNE2

Column: ADVS-12-2411131-s001.pdf-11-ZNF436
Genes (51): UTRN, FRMD5, CEBPA, GEMIN2, LOC102724197, SOX7, IMMP2L, MASTL, SLU7, FST, IPO7, FZD7, TCL1A, ZFP36, IPO8, ZGPAT, RTP3, CTCF, TXNIP, RITA1, PLA2G6, HAVCR2, WNT11, UBE2V1, WNT3, NR0B2, ENTREP3, CUL4A, WNT1, UCP1, ZMYM2, UBE2N, FBXW10, PLK4, FSD1L, NCOA3, PRDX4, PYROXD2, CASP8, CAT, GNPAT, PAK4, UBE2E2, SARNP, ARHGAP24, ATG7, TRPV1, XBP1, RASSF5, BHLHE40, USP30

Column: ADVS-12-2411131-s001.pdf-13-MIR205
Genes (37): CCNDBP1, SH3BP4, LECT2, GNMT, DRC4, GAS2, ACSL4, TIPRL, ZBTB20, GPC3, RABL3, CADM1, LIG4, TINF2, BIN1, GRN, RPL36, PTK2B, RABGEF1, CISD3, DYNLL2, LCN2, LPIN1, ZNF763, GC, CCR10, FBXL5, VPS33B, SGSM3, FHIT, LTBR, LRP6, GTF2H5, DKK2, ATG9B, LIN9, FER

Column: ADVS-12-2411131-s001.pdf-14-LHX6
Genes (54): PADI4, FOSB, ADGRF1, DKK4, NAP1L5, NR4A1, RICTOR, UGT1A7, SIRT5, HNF4A, HES1, GTF2H2, APBA1, HMGB1, HIC1, FLT4, GTF2H4, GTF2H3, SENP1, GSTM1, HINT1, ZNF629, CD274, POLR1H, SERPIND1, HPGD, SND1, HOXB7, HSP90AA1, ZNF774, ANXA6, ANXA5, HCFC2, HMGB3, RASGRP3, GGT1, FN1, GSTZ1, TRPV2, HDGF, DICER1, HCFC1, APEX1, ACP5, HPN, RIPK4, HMGA1, TERF2IP, PGPEP1, CBX5, CYP1A1, KLB, HP, HRAS

Column: ADVS-12-2411131-s001.pdf-15-TMEM70
Genes (48): MAP2K6, CYP3A4, TMEM132A, MOB1A, PROX1, PPOX, PRDM8, AGER, OIT3, PRMT6, DAPK3, DNMT3B, PRKAA1, METTL13, PLAU, PPP2R1A, CRMP1, PLK1, DARS2, DDX3X, RSF1, MAP1S, PLAGL1, PITX1, PARP1, CX3CR1, DLAT, PTPA, SALL4, LGMN, DUOX1, CRY1, GPR137, DAPK1, DCN, PINX1, PPP2CA, CRY2, UBE2Q1, PRKAA2, FUNDC1, CTSE, SIRT7, EIF2AK2, PGAM1, DECR1, PRL, ZNF253

Column: ADVS-12-2411131-s001.pdf-16-PRKAB1
Genes (46): MUC1, EIF4E, MCL1, PAX5, ERCC2, ERCC3, MFAP1, MT-CO2, ETS1, HBEGF, EPHX1, PRKCA, MAP2K1, ENO1, ERBB2, SMAD2, MAPK3, MAN2A1, MECOM, EPHB2, NFATC1, ALDH2, PIWIL4, MMP7, CAND1, CTNND1, ZMYND10, MLH1, EIF4EBP1, PIM3, SIK1, NDRG3, MAZ, FABP4, MEN1, SMAD3, NUDT1, PRKDC, MAP3K5, MUTYH, ZNF569, MPG, DUSP1, NR3C2, CSE1L, ELANE

Column: ADVS-12-2411131-s001.pdf-17-PCK1
Genes (31): HAO2, NDUFA13, NTRK1, DUOX2, P2RY2, NFKBIA, GOLM1, DACT1, ROR1, E2F5, AGT, MLXIPL, NUSAP1, METTL9, AHCY, CHCHD2, DOK1, CPA4, DUSP9, NUP98, ARID2, EEF1A2, TNFRSF12A, OGG1, LPAR1, E2F2, OPRM1, PEBP1, PAEP, NIN, NRDC

Column: ADVS-12-2411131-s001.pdf-18-gene_id; ADVS-12-2411131-s001.pdf-18-gene_name
Genes (56): FLRT1, PLXDC1, ARG2, PPP2R2C, BEX2, PAPPA2, ARHGAP25, PNPLA1, ECM2, HSPA1A, AKR1C1, HES7, NIBAN1, NTNG2, CHAC1, INHBE, PTPRH, MMP19, PADI4, RGPD6, CYP4F3, COXFA4L2, SLC43A1, STAT4, CREB3L3, ASNS, RBP7, ADM2, KLHDC7B, ABCA10, SCN4A, HSPA6, IL1A, AKR1C2, ANK2, TRIB3, HMOX1, IL1B, GDF15, TNFRSF9, MLXIPL, ZNF469, DMGDH, SPX, ANGPTL4, BCAN, SLC7A11, TEX19, UNC5B, HSPA1B, LHX3, NECAB2, FGF21, HTR7, CNTNAP3C, GCNT3

Column: ADVS-12-2411131-s001.pdf-19-ENSG00000176046; ADVS-12-2411131-s001.pdf-19-NUPR1
Genes (56): DNAH10, CACNG6, FUT1, PRG4, PHLDA1, CXCL2, SLC48A1, DUSP1, RASD2, AMZ1, PIR, SPMIP4, GADD45A, KDM7A, HTRA3, TRIM16, TLCD2, KIF21B, CSF2RA, C10orf90, PDK4, RND3, ASPHD2, LRATD2, ERFE, PPP1R14C, TUBE1, HSPH1, RNF125, NPR3, CD14, CTH, CLGN, GCLM, OCLN, STC2, PLIN2, PRKG2, HKDC1, FBXW10, LPL, BEND7, GPCPD1, ULBP1, HRK, PIP5KL1, IL20RB, SLC16A14, IGF2BP2, POPDC3, CD177, AKR1C3, MAP2, BMAL1, DDIT3, NRTN

Column: ADVS-12-2411131-s001.pdf-20-ENSG00000173868
Genes (51): NRCAM, HSPA8, CDH1, RGS20, GLI1, PCDH1, ROM1, IDH1, FTL, SLC7A8, CREB5, BEST1, P2RX6, POR, SH2D5, DUSP5, PCK2, SH2B3, GPR3, SESN2, KCNQ5, CXCL8, MIA2, MAP1LC3B2, ABHD4, FAM89A, SLC67A1, EREG, NTN4, STON1, PPP1R15A, SH3RF3, GPT2, ADCY7, PECR, ZSCAN12, BCL2L10, GARS1, BAG3, ADGRG3, PTP4A3, FAM167A, PRDM16, TSSK6, FOXL1, HSPA1L, PGPEP1, GDPD1, GALNT9, ZFAND2A, EFNB2

Column: ADVS-12-2411131-s001.pdf-20-PHOSPHO1
Genes (50): NRCAM, BEST1, BAG3, SH3RF3, GLI1, HSPA1L, EREG, PTP4A3, HSPA8, DUSP5, IDH1, FOXL1, ZFAND2A, KCNQ5, SLC67A1, PPP1R15A, CREB5, FAM89A, GDPD1, EFNB2, BCL2L10, MAP1LC3B2, FAM167A, FTL, ADCY7, P2RX6, NTN4, ROM1, PGPEP1, SH2D5, MIA2, PCDH1, TSSK6, POR, GPT2, GPR3, CXCL8, ABHD4, CDH1, RGS20, SLC7A8, STON1, PECR, SH2B3, SESN2, PCK2, PRDM16, ADGRG3, GALNT9, ZSCAN12

Column: ADVS-12-2411131-s001.pdf-21-ENSG00000183889
Genes (59): MBP, TGFA, TCEA1, TRIM2, JDP2, TXNRD1, NALCN, GFPT1, KCNG1, MFSD2A, FYN, MYZAP, MYH14, ZNF516, ETV5, PANX2, LIF, MLLT11, DNAJA4, ABCC3, LRP1B, PLIN4, KLHL29, PYCR1, AP3B2, SEL1L3, DNAH1, EML5, JMY, ZP3, NFIL3, CCNB1IP1, ESRP1, SLC38A6, CARMIL2, BCL2, RELL2, HSP90AA1, UCHL1, SQSTM1, FOSL1, NPIPA9, DNAJB1, GJA3, SPOCD1, ETV4, ARK2C, ATF3, CARS1, NAGS, CASZ1, MAP1LC3B, C5AR2, ALAS1, CCDC122, PSAT1, NAMPT, GAB2, MORN4

Column: ADVS-12-2411131-s001.pdf-22-ENSG00000260916
Genes (65): IL11, SPDYE6, EIF4EBP1, PTER, AREG, PDE9A, IL6, SP5, RRAGD, DCBLD1, PCDH7, INSYN2B, SOWAHC, NXPE3, MAFG, BLVRB, POPDC1, NQO2, RFX3, SPRY4, ELFN2, SARS1, ME1, METTL4, WDR86, DUSP10, GCLC, AARS1, MARS1, SORBS1, ALPK1, ARHGAP18, ASPH, FLNC, KCNQ3, RIBC2, HSPB8, GLP2R, NPC1, OSGIN1, LARP6, G0S2, C5AR1, CHORDC1, CEBPG, ALDH1L2, DUSP8, TRMT9B, FTH1, NMRK1, SLC22A15, XPOT, ZNF558, RFLNB, PSPH, ZFAND1, PRR12, WNT6, MAFF, VSIR, F2RL2, TC2N, BNC1, C17orf58, CDCP1

Column: ADVS-12-2411131-s001.pdf-22-CCPG1
Genes (63): NQO2, ELFN2, NXPE3, C5AR1, TRMT9B, CEBPG, ALDH1L2, F2RL2, RRAGD, PCDH7, IL6, OSGIN1, SOWAHC, GLP2R, TC2N, RFLNB, ZNF558, MAFF, LARP6, ME1, BLVRB, VSIR, ARHGAP18, C17orf58, ASPH, SORBS1, SPRY4, RIBC2, FLNC, POPDC1, HSPB8, IL11, PTER, DUSP8, G0S2, PSPH, SPDYE6, DUSP10, SP5, AARS1, XPOT, DCBLD1, NPC1, FTH1, SLC22A15, WDR86, CDCP1, GCLC, BNC1, KCNQ3, ZFAND1, WNT6, INSYN2B, RFX3, EIF4EBP1, CHORDC1, METTL4, MAFG, ALPK1, PRR12, AREG, PDE9A, NMRK1

Column: ADVS-12-2411131-s001.pdf-23-ENSG00000076248
Genes (51): TUBB3, HIVEP3, CES1, TXNDC5, H2BC4, SPTBN5, FGFBP1, SUSD2, C8orf58, FAT4, MXD3, PEG10, PCDHGC3, TFAP2A, RELB, PARP9, FBXO5, ERAP2, PGM2L1, EID3, RSPO3, GLIPR1, CCNE2, DEXI, MX1, GAS1, ANXA8, ROS1, DLX1, PILRB, PPP1R3C, COL16A1, KCNH5, MAP3K6, SLCO1C1, RIPK4, IRF7, PDE7B, IKZF2, PHLDB1, PSMB10, SERTAD3, CD37, UBA7, ADAMTS15, NOL12, COX20, ZNF296, VTN, SPINK6, ZNF703

Column: ADVS-12-2411131-s001.pdf-23-UNG
Genes (53): GLIPR1, FBXO5, ROS1, CD37, TXNDC5, MXD3, COL16A1, FAT4, PHLDB1, MT-ND2, IRF7, VTN, KCNH5, RELB, PARP9, PDE7B, MT-ATP6, CES1, ERAP2, FGFBP1, PCDHGC3, PPP1R3C, TFAP2A, EID3, ZNF296, ANXA8, NOL12, SLCO1C1, COX20, MT-ND3, RSPO3, PSMB10, IKZF2, SUSD2, SPINK6, MAP3K6, MX1, ADAMTS15, DLX1, TUBB3, CCNE2, RIPK4, UBA7, PGM2L1, HIVEP3, PEG10, SERTAD3, C8orf58, DEXI, SPTBN5, PILRB, GAS1, ZNF703

Column: ADVS-12-2411131-s001.pdf-24-ENSG00000105516
Genes (54): KCNK15, PTPRB, APOL1, SAMD9, ARID5B, MUC13, H2BC21, ADORA1, LFNG, NEK10, THBS1, ADGRF4, HLA-F, APOL3, FAM111B, HERC6, AHNAK2, TAS1R3, ADSL, MEF2C, AHDC1, GPER1, BIRC3, ZC3H4, PTGER4, SFXN2, COL4A6, INAVA, IFI44L, SKIDA1, KCNQ1, MYT1L, MCM5, AKAP5, H1-0, HELZ2, CADM1, GUCY1A2, MX2, IL13RA2, E2F2, EMP3, DOK3, NPTX1, H3C8, DLX2, TGFBR3, OAS3, OAS1, MUC16, DUSP2, PTGS2, KRT19, CDKN1C

Column: ADVS-12-2411131-s001.pdf-24-DBP
Genes (55): AHNAK2, MEF2C, APOL3, OAS1, DOK3, HELZ2, KCNQ1, MYT1L, MCM5, MT-CO3, DUSP2, CADM1, TGFBR3, PTGS2, IFI44L, ADORA1, COL4A6, EMP3, KRT19, ADSL, BIRC3, H3C8, OAS3, GUCY1A2, FAM111B, LFNG, HLA-F, APOL1, PTPRB, SAMD9, H1-0, PTGER4, SKIDA1, INAVA, ZC3H4, MUC13, IL13RA2, HERC6, H2BC21, MUC16, ADGRF4, THBS1, ARID5B, AKAP5, TAS1R3, MX2, KCNK15, NPTX1, E2F2, AHDC1, SFXN2, GPER1, NEK10, DLX2, CDKN1C

Column: ADVS-12-2411131-s001.pdf-25-ENSG00000090539
Genes (60): COL17A1, PMEPA1, NCF2, CCND2, C10orf67, RNF223, SYTL2, PRR22, H2BC8, FOXS1, SSC5D, MAP2K6, NR1D1, EFNA1, NREP, CTSS, NOTCH3, PIK3R3, SAMD9L, PER2, TNFSF10, ASB9, PER3, NNAT, ISG20, EGLN2, SSTR1, DCLK1, ARRDC3, MPZL2, GBP1, DEPDC7, RASGRP1, GABRQ, CRY2, CYP24A1, GARIN1A, DHRS2, SVEP1, LDLRAD4, MAFB, NEDD9, DENND2B, IRF9, MYOCD, RHOV, PER1, E2F8, BMF, TNC, H2BC18, SPNS2, FAM222A, ZC3HAV1, REC8, IFIH1, GPRC5D, KRT17, SNORC, MC1R

Column: ADVS-12-2411131-s001.pdf-25-CHRD
Genes (59): NR1D1, ZC3HAV1, TNC, GBP1, EFNA1, CCND2, ISG20, SVEP1, DENND2B, COL17A1, GARIN1A, PIK3R3, SPNS2, SAMD9L, GPRC5D, FOXS1, FAM222A, NCF2, ASB9, NREP, NNAT, KRT17, EGLN2, RNF223, MAP2K6, NOTCH3, IRF9, CYP24A1, SSC5D, BMF, PER1, PMEPA1, MPZL2, CRY2, CTSS, MAFB, PER3, DCLK1, RASGRP1, DHRS2, MC1R, DEPDC7, C10orf67, PRR22, PER2, LDLRAD4, SYTL2, SSTR1, RHOV, E2F8, REC8, H2BC18, NEDD9, TNFSF10, SNORC, GABRQ, ARRDC3, IFIH1, MYOCD

Column: ADVS-12-2411131-s001.pdf-26-ENSG00000064205; ADVS-12-2411131-s001.pdf-26-WISP2
Genes (57): KRT15, RHCG, HERC5, DDX60, TENT5C, LMO1, IFIT3, LYPD1, IFI6, OAS2, ARL14, CEACAM1, EDN1, PLAAT4, C4BPA, TENT5B, SERPINA1, DHX58, TCN1, S100A1, EDN2, KLF17, IFIT1, CRLF2, IFI44, MEOX1, IFITM1, SYTL5, ID2, SP6, PKP1, ARSI, DOCK2, PI3, AXIN2, DKK1, PDE4B, LONRF2, IFI27, NFKBIZ, RIGI, EHF, CDH5, LRRC38, ISG15, TLL1, CMPK2, SLC15A3, TEF, RYR2, KANK4, VAV3, TXNIP, MYLIP, INKA1, CIART, TRIM22
